Paper: PMC11978860
Source: Rummagene, which extracts columns of genes from supplementary tables. Genes are given as human symbols even where the study used another organism, and not in the table's order.

Column: 41467_2025_58496_MOESM1_ESM.pdf-1-Unnamed_0
Genes (8): C5, C3, C7, C9, C12orf57, C4A, C2, C6

Column: 41467_2025_58496_MOESM1_ESM.pdf-4-Compound_ID
Genes (9): C9, SLC10A4, C6, C3, C12orf57, C2, C7, C5, C4A

Column: 41467_2025_58496_MOESM1_ESM.pdf-12-Compound_ID
Genes (10): C5, C12orf57, C6, C3, C2, SLC10A7, SLC10A4, C7, C4A, C9
